Gene lists read by software from the paper's tables and supplementary files (Rummagene). Names were converted to human gene symbols, whatever the organism studied; row order is not kept.

Genes (8): CTLA4, TNFRSF1A, PTPRC, IFNG, TNFRSF1B, TNF, MIF, NFKBIL1
Column: 1471-2156-5-2-S1.xls-Tabelle1-Locus
Caption: [α32P]-dCTP. Primer sequences, PCR conditions, fragment sizes and restriction enzymes utilized are shown in **Additional File 1**  Additional File 1Primer sequences, PCR conditions and restriction endonucleases  Click here for file

Paper: PMC356909
